Paper: PMC11932994
Source: Rummagene, which extracts columns of genes from supplementary tables. Genes are given as human symbols even where the study used another organism, and not in the table's order.

Column: Table3.xlsx-Sheet1-gene_id
Genes (1334): MRPL41, ATM, ABAT, GADD45A, PRDM12, VMAC, HOXD1, DENND3, ZFYVE1, PSEN2, ZSCAN31, DHX9, NOP2, NAA40, MAPRE1, DHFR, STAT2, GPNMB, NUPR1, ICA1, GDF9, ZNF593, STXBP5L, PGM3, LRRN4, COPS9, HSPB1, FOXO4, PERM1, CNTF, RBL2, GRAMD1C, PDGFB, AURKAIP1, RORB, KCNJ2, POLR3K, VCAM1, LYZ, BTN3A1, DYNLL1, MTMR11, DDTL, ASPRV1, ELF3, LILRA6, FPGT-TNNI3K, NID2, CGN, NGEF, DACH1, ZBTB25, GBP4, ZNF568, PLEKHM3, PINX1, RASA4B, DRC12, GHRL, BOLA3, ALDH6A1, TOMM22, PTX3, TMEM8B, ARMC6, VMA12, ZNF550, FAM227A, SRGAP3, FOLR1, OSCP1, TSC22D3, UTP20, YIPF2, SLC25A27, PLLP, BAZ1A, PRKAR1B, FAM47E, STARD4, INHBE, F8, PLXND1, LOC102724560, ARRB2, B9D1, SPICE1, SH2B2, EEF2KMT, KAZALD1, PPARA, MT1X, DSCC1, TNFSF4, SCT, IL20RB, MBNL2, KLHDC1, S100A2, ZMAT3, GCKR, SLC2A6, SMAD9, FBXO36, FBXL20, YPEL3, LMBR1L, DUSP23, ARHGEF2, TREX2, PRSS16, PRPF40B, HRAS, CLEC2B, LANCL2, WDR77, OLFML2B, NIP7, MSS51, CCN5, HSPBP1, AKR1B15, PAN2, PCK2, GNAO1, APOBEC3G, AKT1S1, TTC34, GPT2, ZXDA, SFXN5, RRM2B, FAM111B, SEC24D, ISG15, MPHOSPH6, NDUFAF4, NOXA1, LURAP1L, CFAP157, CXCL5, ATF5, SESN2, MYBBP1A, TCP1, ZNF805, ZNF558, GLT8D1, ADISSP, PDSS1, SMO, TMEM45A, NEDD8-MDP1, CALCOCO1, GAA, RTL8B, TMEM187, HES2, NDUFC2-KCTD14, STC2, PROCA1, RALGDS, FBXW10B, ITGA10, KYAT1, WDR31, FCHSD1, ANKRA2, PLAG1, NOP16, LYPD1, SAMD11, KCTD4, ADAM11, ZNF862, HMBOX1, CUL7, CARMIL2, DNMT3B, ADM2, GOLGA8N, STX1B, SLC25A22, ZNF70, MSH5, MIA3, TTC39B, TP53INP1, SOX15, DOK3, GMCL1, NCOA5, SHH, FAHD1, BOP1, IGLL5, ZCWPW2, DOCK6, DNAAF9, MYO1B, GFPT1, ST3GAL3, POP1, CBLB, ARPC4, ZFP90, KCNJ4, LMO2, PEAR1, RHOB, STON1, CDK20, APLN, SLC16A5, MCEE, CTPS1, ANKRD24, ODAD4, CCDC137, RHCE, ARFGAP1, TTLL11, GOLT1B, CORO2A, POLR3B, ESPNL, CCT2, WHRN, MAPK13, ADM5, LARP6, KLHL24, TELO2, GRWD1, REX1BD, CAVIN3, SETMAR, F11R, SPATA7, CRELD1, TLE6, SULF1, EDA2R, PRR19, CD209, ZNF860, PCDHB2, ADSS1, CACNA2D2, SKIDA1, ZWINT, DHX34, CDON, BCKDHA, TFRC, PNPLA7, CD83, PARD6B, AKR1C3, XXYLT1, TBC1D8B, MARS2, KCNE4, KRT7, C1orf122, THOC6, SPTBN5, SLC2A14, PSG3, N4BP2L1, TMEM273, TMEM39A, CYP2E1, NATD1, FLAD1, SLURP1, DKK1, PIGW, ELL3, RGS4, BKGD, DUS3L, AKR1C1, H6PD, GDAP1, PRKN, DPYSL4, PHLDA2, SLC2A12, PCDH18, THAP9, SPRYD4, TNNC1, PDGFRB, LHB, BCAS3, FAM228B, FLRT1, TRAPPC6A, CYP26B1, GNG13, JAK3, LGI4, CCDC86, NDST2, SRRT, GOLGA2, TMED6, TMEM59L, MEX3D, LYAR, HBP1, ADAMTSL4, MMRN2, EGFLAM, PTPRU, ZC3H12D, ALDOC, GTF3C6, CLUH, PIM1, GSDMB, RTL3, TCP11L1, TANC2, CSPG4, CFAP221, PLA2G4A, SLC5A6, KMO, SYVN1, UFL1, WNT2B, PHLDB3, IFRD2, VWDE, PAK1IP1, ALOX5, DORIP1, UNC5CL, KCNN4, IQUB, TCP11L2, POP5, DNAH10, UVSSA, APOBEC2, GPRIN1, COX20, SLC4A8, KCNJ16, CTXN1, ANO1, ERFL, PTGFR, RSPH14, DENND2A, ACSS1, A1CF, TRIB3, PBDC1, FCHO1, DNAI4, RABEP2, CAPN12, DIP2C, LSP1, ORAI3, URB2, CEACAM19, KIZ, SLC19A1, MTHFR, DPEP1, NME1, GRHL1, RUMY3, FBXL19, MAGED2, MAPT, TTLL1, LEMD1, CSRNP3, SAXO3, TBC1D3L, IFT140, SOCS2, PPARGC1B, C5AR1, SLC22A15, OSBPL5, SETSIP, RAET1G, FAM117A, ARHGAP45, AKR1B10, NUCLEOLIN, ZNF610, TMEM178A, PROM2, PIERCE1, SPATA32, MRPL20, GRPR, DSEL, GPR173, LILRB3, LMTK1, BTBD8, CAPN5, SLCO2B1, NEXN, ZNF829, TLL1, KIF1A, RPP25, SDR39U1, ROBO3, ZNF470, H2AC20, SH3YL1, CACNA2D4, DLX2, TEX15, TOMM40L, RHEBL1, STN1, EME2, TMEM225B, FOXE1, PRX, ZC3H6, UTP14A, DAPK1, CCNG2, GPATCH4, SLC1A4, APOD, SVIP, GPA33, RUMY4, LRP11, ZDHHC11B, SEMA5B, ZNF804A, HCN2, SURF2, PARD3B, SMIM12, FLNB, HABP2, RASSF6, TINAGL1, NDEL1, DNAJB13, APBB3, BCLAF3, DNER, DCST2, PPIL6, ISL2, TCEANC, ADAMTS15, BRINP1, FAM90A1, AKAP9, MOGS, MCTP2, PELI2, BRMS1, WNK4, RMDN2, BCAR1, LZTFL1, AIMP2, PGPEP1, OVCA2, KLC4, RGL3, JAM2, HIF1A, HSPA12B, ZNF83, ACSM3, SNRNP25, CYCS, SLC12A8, TCTA, MARCHF9, PCMTD1, PALM3, CYP11A1, OIP5, ADAMTS2, NOP56, NPIPB2, SCAMP5, OPRL1, C2orf68, TIMM13, LOC124900467, CBS, PIPOX, NT5M, IFI44, JDP2, PMFBP1, XKR9, CCDC85B, ARFGEF3, SPTBN4, CRLF1, ANK3, NOTCH2NLC, PIWIL2, PADI3, PLA2G6, ERRFI1, HSP90AA1, AKR1A1, EGLN2, STRC, EXOSC3, TLR5, ALYREF, NPR3, CDH6, ERO1B, EML2, GOLGA8O, HEATR6, ATPSCKMT, GIPC1, RBM42, ATAD3C, NUDT10, ATG16L2, CDHR5, RPUSD1, DNM3, EFHB, NINJ1, PYCR1, RALGPS2, EFNA3, TONSL, BCCIP, DPP4, TOMM40, RIMBP3B, POLR3H, IRF9, IFITM1, UHRF1, IGF2, PLEKHH1, NOTCH3, SLX9, AP4S1, ASIC1, NRP2, ZNF14, NDUFAF8, ARHGDIA, ATAD3B, RSPH4A, TEDC2, CA5B, SLC27A1, NCLN, SH2D3A, ADAMTS9, DLG4, ZKSCAN1, LIPG, ATP8B3, EXOG, PHF7, CLDN9, TSLP, CCNE2, HDAC9, ARTN, LYSMD3, CFAP69, DNAH6, PDE11A, ALS2CL, ASNS, HNRNPM, CCT6A, MED8, TSPO2, ADAMTS3, SLC4A5, YY2, MRTO4, ZNF428, YPEL2, PLIN1, CRIPTO, OSBPL2, SEPTIN5, PLCD1, SP140, BIVM-ERCC5, CCDC192, NUTM2G, CELSR3, ZDBF2, LYRM9, SLC6A12, CACNA1I, SLC27A4, DGCR8, MEFV, STARD5, KYNU, SEMA3B, THBS3, DGKG, DOHH, PEG10, ZNF554, SMIM10L2A, EPOR, MCF2L, CLTB, ZNF25, SDR42E1, ZSCAN23, ASB9, CGB7, DHDH, SACK1G, NTNG2, FBXW8, NPHP1, CFAP53, CDC50B, DDIT4, ABCA2, TRO, PSME3, USP20, CPNE7, LCA5, CLDN2, ATP6V0C, MSX1, RPS15, P2RX4, TTC21A, MPDU1, SPATA9, XBP1, U2AF2, SDK1, FHIT, C1orf53, DEPP1, ADGRB2, CLEC2D, TEF, NFKBIB, EMC6, CHAC1, PPP1R15A, ZP3, MILR1, PODN, DNAJC2, GK5, RAB26, HOGA1, METTL27, KBTBD11, TUSC1, SLC43A2, KRT34, SLC2A10, CAMK1, MORN4, CARF, PCSK4, ZNF165, ACBD3, ALOXE3, KLHDC2, NUDT16L1, ABCD2, NPIPB15, DNAJC27, MYLK2, RUMY2, DBP, MEMO1, TRMT61A, LMF1, IL1RAPL1, JADE2, SPATA31H1, BET1L, COPA, TRAPPC9, AREG, CPTP, PDF, OTUD1, LOC112694756, IFITM10, B3GNT7, MBLAC1, PDCL3, DENND6B, HDAC5, PDE1A, CDK5R2, ACSM4, FAM107A, RNASE4, ABHD4, MARCKSL1, CST7, YDJC, DNAAF3, ARG2, BBOF1, DRC8, ZNF419, NR1D1, RAB15, GRK3, CIP2A, SEC11C, HHIPL2, CLSPN, PCDH7, TUBE1, BNIP3L, IMP3, MINDY2, TMF1, INPP5D, BHLHE40, SLC26A1, BCL6, LRP1, MTSS1, POLI, CDC25A, SNX18, FRS3, RPS26, PRR22, GFM1, SEMA7A, ULBP1, RBM19, TARDBP, CHMP6, GMNC, TGM4, SLFN5, SLC25A13, HSPA1B, CYB5D1, FABP5, PPM1M, FJX1, CORO6, LRRC1, B3GALT6, CLIP2, DDIT3, TRIQK, G0S2, TBC1D8, WDR5B, TLCD4, RPP40, DHX58, PNRC1, PDZK1IP1, NEFL, KIAA1328, SEZ6L2, ATP5F1D, SCAND1, GJA3, SCAI, PTTG1IP2, ZBTB3, LLPH, ZFPL1, CDK18, LIMS3, CCDC110, MXI1, PLEKHN1, CHAC2, EXOSC4, CCAR1, DUSP19, ATP8A1, ULK1, RDM1, GOLGA3, KCTD16, IFT20, HCFC1R1, DCAF10, LRRC75B, GAL3ST3, ITPKA, ADAMTS7, RASL11A, MMP1, SKAP1, HPGD, RUSF1, C7orf57, SEPSECS, GBP1, SRGN, DNAJC9, MMP3, DNAH1, SYNGAP1, RIOX1, PTPRH, TLCD5, ZBTB16, SYCE2, RRP9, MPP4, POLR1A, ARPC5L, CEP15, KIAA1958, DOC2A, ZMAT1, IPO4, SOHLH2, SLC31A1, HSPA6, KCNN3, VWA5A, AMH, ATP8B2, CAPN15, SF3B4, CKB, PDE1C, SYCP2L, FAAP20, PPP1R3B, MSR1, ARHGEF25, DHX37, C3orf52, RRP7A, PDCD4, FAM184A, CXCL1, SLC2A3, ZFP36L1, CRYL1, FXYD3, CLCN6, CACNA1H, CLTCL1, CCDC183, ADORA2A, COG6, PPFIA4, POU6F1, NTRK3, CDHR2, ISYNA1, HMOX1, C1orf216, PKDREJ, TXNRD3, PRRC1, NIPAL3, SACK1H, BCAM, CHST2, FAM114A1, SEL1L3, CRACR2B, FKRP, MAPK10, MSMO1, FBXO24, GLUL, PLPP5, NPC1, STC1, ABTB1, SLC26A7, MAP7D2, EBNA1BP2, DNHD1, SSC5D, SPAG4, ZNF296, TRADD, FAM220A, KRTAP2-3, SPNS2, PSMD6, SPSB3, RAB7B, FBXO32, PCDHGA10, PER3, IFT122, PINLYP, ACAD11, REXO5, C4B, ZNF474, LUM, VAMP2, PDZD7, ABCF2, KLHDC7B, FBLN7, PAH, POFUT2, GDF15, RSPH3, CEBPB, FRY, DAB2, GRB7, CCDC186, SMIM14, SAMD13, RHPN1, ZNF326, KIF27, SATB1, PSPN, ZNF333, DGKZ, RASGEF1B, ST20-MTHFS, FAIM, AK7, DUS4L-BCAP29, GADD45B, DNAJB9, SEC14L4, RAPGEF3, H2BC15, BBC3, MSRA, ZNF275, DRICH1, PRSS53, POLR3D, IL7R, SERPINB8, DGKI, INAFM1, CCNE1, SOX9, HOXA13, HBEGF, OR2A42, CSF2, PSD2, MRPS12, SLC5A9, MAST1, ALG1, CYP4F11, SLCO2A1, ZNF773, CC2D2A, CFAP263, BORCS7, RASA4, FEN1, CHORDC1, CCDC191, PBXIP1, SPATA6, LXN, KRT86, C9orf72, ZNF449, PNPT1, SCG5, GDPD1, TBX19, CDKN1A, SENP8, PGGHG, ANKZF1, KIAA0319, NAT16, RASD2, SDCBP2, CD38, SIRPB1, R3HDM2, KLHL14, UBD, SLC16A4, BLACAT1, ERLEC1, GSTM1, C4A, ZNF382, RFX8, HSPA8, HSPA14, GFI1, P2RY6, HSF4, DDT, SENP7, PRKCE, NAPRT, DHRS3, NT5DC3, ACBD7, ARL5B, P3H4, VPS33B, CEP70, RAB5IF, ZCCHC7, PKMYT1, GEMIN5, PDE4DIP, SLC67A1, CD68, CCDC28A, ZHX1, SYCP2, VAV3, CNR1, PRR5-ARHGAP8, MAGED4B, ITIH4, THBS1, REPS2, ERVW-1, ICAM5, NEURL1B, CREBRF, SLC3A1, SPEF2, MIF, PAQR6, FAM8A1, RBFOX3, CCDC146, TMEM42, DMBX1, CTH, TESK2, DSCAML1, FAM222A, NICN1, FOXO1, NR4A2, FAM167A, LRATD2, STX11, SPANXC, CCDC102A, ESRRA, SLC47A2, HES1, PPAN, ALPK1, VEGFA, CCDC40, TCEA2, TIMM10, ABHD3, LSM4, SAXO4, SLC9A7, AMDHD2, DRC10, SMCO2, CCDC180, CREB3L1, MCM10, DNAJC30, FOXL1, SLC17A5, LGR6, CAPS, GJC2, DNAJA1, MYOZ3, CATSPERH, CCNI2, ASMTL, SOX13, PEX5L, SERPIND1, NOP14, CBX7, UPB1, KCNE2, SLC45A1, SLC25A42, MFNG, SRSF2, GABARAPL1, KDELR3, SEMA3E, METTL25B, BET1, NBPF3, ZPLD1, RAET1E, TBC1D3E, GRAMD2A, CHST12, ZDHHC1, VAMP4, SLC43A1, RIMBP3, ACSL6, DNAI7, APLNR, IL21R, LASP1NB, LOX, HOOK1, PGCKA1, PRRT2, SLC1A1, AP3B2, RRP1, RRP36, SCARF1, SLC4A2, PIWIL4, CLMN, WIPI1, H2BC9, ZNF571, ATF3, GOLGB1, CXCL8, NDUFB10, EFNA1, DCLK1, COL1A1, EEIG2, ITGB8, GLIPR1, RWDD2A, KDM7A, IGFBP1, MRPL1, POLR1G, LRTM2, PROC, ZNF844, PMM1, MINAR1, TXNIP, RRS1, MRPL12, SYT1, LEPR, RPS19BP1, HERC6, USP2, PXYLP1, TMEM263, TIMM8A, TPPP, HRCT1, MIX23, TAX1BP3, COL5A3, ODC1, LIN7B, FGF19, BHLHE41, DYNC1I1, NDRG1, ADAT3, CDNF, ANTKMT, CLN6, SEMA6A, CCN3, STMN3, AZIN2, HNRNPU, OR2I1, TTBK2, PAPLN, TSNARE1, CRPPA, WDR4, ZNF484, TMEM231, ZNF18, SERPINE1, HAS2, NHSL1, PRSS35, ALDH3B1, NDUFAB1, RUMY1, LRRC23, GOLGA5, ZNF503, TPGS1, SH3TC2, PRR33, UCHL3, NECAB1, MAGEH1, CREB3L4, SOX2, OR2A1, HSPE1, TMEM91, FGF1, KCNK1, FXN, PNO1, EPHB2, AMN1, GOLGA8M, GPRIN3, ZNF599, HSPH1, SLX1A, GPRIN2, ACBD4, MFSD1, SULT1C2, PPM1J, SNAPC1, TRIM7, DLX4, COPG1, RPRML, SLC35E1, AOPEP, MROH6, MSC, ARHGAP9, CARD6, SAFB2, CLYBL, CLMB, SIGLEC15, CDH16, FOXD4, PRMT6, PROB1, KLF9, FBXO16, ABCA3, SERPINA5, FAM149A, MAP4K1, CTBS, MAGED1, HERPUD1, CARS1, RCN3, ASAP3, BRCC3, ARHGAP27, ALDH16A1, LTV1, CCNA1, SRSF1, TP53I3, RGS9, TMEM158, HHIPL1, CFAP410, SLC25A53, WSCD1, LENG9, AMIGO3, H2AX, DCTPP1, GASK1B, PLN, NXNL2, AIF1, TTC39A, PCCA, ADPRM, ERN1, SPTB, PSMD1, CADPS, THBD, SLC7A11, RNF112, JMY, IGIP, MON1A, ALPP, PBX4, TIMD4, FANK1, PLAT, HMGN2, LMAN1, PLPP4, DNLZ, ASTN2, CHFR, VLDLR, RBM44, RPS6KA4, BEST3, LHPP, ADRM1, ABI3BP, PIERCE2

Column: Table3.xlsx-Sheet1-gene_name
Genes (1337): RRP1, SLC2A14, CD38, ICA1, FAM228B, GRAMD2A, ITIH4, FABP5, SLC2A10, SPSB3, SPEF2, ZFP90, ZNF428, NPR3, BTN3A1, TMEM42, SLFN5, MCTP2, SLCO2B1, MAP7D2, CFAP221, CCDC85B, EPHB2, NDUFC2-KCTD14, ZNF449, ACSM3, PRDM12, TIMM10, MMP3, UPB1, POLR1A, NAA40, PAPLN, PRSS35, TELO2, ATP8A1, OIP5, PCMTD1, EFHB, PRX, ARHGEF25, PIWIL4, LMAN1, LASP1NB, CACNA1I, ACBD3, G0S2, FAM114A1, H2AC20, SRSF1, PTX3, PGCKA1, SSC5D, ZC3H12D, PPARGC1B, SPANXC, ACSS1, MSH5, PSD2, KIAA1958, SLC1A4, SLC67A1, TOMM40L, ARPC4, ZNF18, NGEF, FEN1, UVSSA, ALOXE3, GOLGA2, TPPP, ZBTB25, WSCD1, ADAMTS7, EFNA1, MROH6, CACNA2D4, AZIN2, MOGS, TMEM45A, DNAH10, SPRYD4, KAZALD1, PKDREJ, TRMT61A, ATM, MTSS1, GMNC, FOXD4, CTBS, LZTFL1, MAPK13, RAB15, GJC2, SRRT, ZNF25, GOLGA8M, PLLP, ODAD4, METTL27, PGPEP1, FBXO24, TBC1D3L, TNNC1, C4A, RAB5IF, ABCA2, RHPN1, ISYNA1, EEIG2, HRAS, ABI3BP, PROM2, ZNF382, ZNF296, ADISSP, ARHGAP9, EXOG, NOP14, SPATA31H1, MON1A, SLC26A1, RASGEF1B, CTPS1, TTC39A, FGF1, SPTB, WDR4, WNT2B, SYT1, ANKRD24, SERPINB8, KDELR3, KCNN3, CELSR3, CDH16, DNAAF3, PCSK4, CHAC1, PNPLA7, GOLGB1, FAM47E, FAM117A, GK5, LOC112694756, DOHH, ATF5, SLC5A6, RPS19BP1, SDCBP2, CLIP2, SURF2, PDE1A, TIMD4, CACNA1H, ZPLD1, SLC25A27, PRPF40B, CALCOCO1, ZNF275, SEMA3B, GOLGA8N, POLR3H, MSC, FAM220A, DHDH, UTP14A, ATP6V0C, RSPH4A, CAMK1, TLCD5, CCNG2, LMF1, NME1, CRELD1, SIRPB1, ATP5F1D, MIA3, NOTCH3, COPS9, FJX1, CYP4F11, ASPRV1, CSF2, CDK5R2, ZFYVE1, EBNA1BP2, SERPINE1, NUPR1, CATSPERH, SYCP2, APOBEC3G, TMEM231, NPIPB2, KLHL14, KCNJ4, EEF2KMT, SLC12A8, PLEKHN1, SCAMP5, MCEE, PYCR1, B3GALT6, GRHL1, LRRC23, PROCA1, TP53INP1, ADPRM, MSRA, MAST1, ZNF474, PLXND1, HERPUD1, EPOR, AIF1, CREBRF, RWDD2A, ATP8B3, VLDLR, TRIM7, CARMIL2, JMY, TMEM8B, H2BC15, ZFPL1, CSRNP3, DYNC1I1, VEGFA, FBXL19, HAS2, SCARF1, BIVM-ERCC5, CLTCL1, NOP56, RDM1, LIMS3, KRTAP2-3, XKR9, MRPL12, RTL3, ELF3, PARD3B, ATPSCKMT, SLC3A1, EME2, LEMD1, PPM1M, SPNS2, STMN3, LUM, CFAP263, BHLHE40, ZNF568, TOMM22, GTF3C6, SLC22A15, ZNF503, MAPT, KBTBD11, MSX1, SATB1, ACSM4, RGL3, TMEM263, NCOR2, CDKN1A, DNAJB13, PALM3, LCA5, FBXO32, PPAN, MRPL41, TRADD, ACBD4, GRWD1, NRP2, STC2, PLA2G4A, YY2, CNR1, RAB26, OR2A1, CCDC186, TXNIP, ZNF326, USP20, FGF19, TLCD4, ISL2, CYB561D2, SH2D3A, SLC43A2, DNAJB9, PAN2, AURKAIP1, CLYBL, CHST12, DHX58, IL7R, TMED6, TUSC1, REX1BD, PBDC1, NID2, TMEM187, ASMTL, TMEM39A, CHST2, VCAM1, CLN6, TAX1BP3, WDR77, ARMC6, GDF15, DIP2C, FBXO36, IL21R, RUMY3, CLUH, PSMD6, GNG13, FOXL1, GAA, SCAND1, DYNLL1, SRGAP3, HES2, AMIGO3, ZP3, URB2, SULT1C2, FOXO4, SCAI, CREB3L1, LOX, SEL1L3, SAMD11, F11R, MBNL2, RTL8B, TFRC, DOC2A, STX1B, C3orf52, PCCA, RMDN2, DMBX1, PLA2G6, ARHGDIA, ZDHHC1, LMTK1, DNLZ, DLX2, VWA5A, PODN, ZNF558, CLSPN, NUDT10, ZNF805, PSPN, APOBEC2, CCT6A, ZCCHC7, GPRIN2, POLI, CLDN9, LRATD2, SLC1A1, HMOX1, ODC1, SLC4A2, LYZ, ACAD11, PARD6B, LTV1, TMEM59L, NAT16, CCDC180, CCDC28A, DNAI4, CSPG4, HNRNPU, SCT, VMA12, BKGD, INPP5D, FLAD1, TCTA, C5AR1, R3HDM2, PINLYP, SERPINA5, GPRIN1, TTLL11, PPARA, GBP1, TBX19, ADAMTS2, DGCR8, MSS51, PBXIP1, BLACAT1, RASD2, SEMA6A, SLX9, AK7, LYSMD3, CD83, CXCL8, PROB1, JDP2, NPIPB15, TXNRD3, DNAH1, DLG4, AKT1S1, SESN2, DDTL, NEFL, MARCHF9, SMCO2, SH3YL1, TRO, ADAMTS15, GSDMB, YIPF2, GRAMD1C, RSPH3, HCFC1R1, ZFP36L1, DNAAF9, CDC50B, ZNF610, LXN, SLC6A12, SLC16A5, OR2I1, PROC, PRSS16, BOP1, CCDC183, IGIP, HERC6, ST20-MTHFS, SMAD9, SAXO4, TARDBP, CA5B, UTP20, HMBOX1, RRP7A, C1orf53, MYO1B, FAM8A1, PDGFB, DHX9, LRTM2, RPS26, ANO1, MORN4, POLR3K, TCEANC, SKIDA1, FPGT-TNNI3K, POLR3D, APLN, CYB5D1, AMH, C4B, ITPKA, SMIM10L2A, CCDC191, NAPRT, KCTD4, ARL5B, BBOF1, RBM44, PSEN2, DAPK1, MRPL1, GFI1, PCDHGA10, DUSP19, GJA3, MAGED2, CFAP69, BRCC3, RHCE, TCP11L1, TTC39B, NHSL1, ZSCAN31, HHIPL1, A1CF, CDHR2, ZDBF2, TMEM178A, SKAP1, CLDN2, GASK1B, BRMS1, REPS2, PRR22, BAZ1A, HPGD, STON1, ABTB1, GOLGA5, SYCE2, ARFGAP1, ARHGAP45, IGLL5, TCP1, KCTD16, CCDC192, CDK20, FCHSD1, ADSS1, UCHL3, POU6F1, CPTP, MFNG, KCNK1, CDHR5, SPATA6, P2RY6, HBEGF, RASSF6, AP4S1, RAB7B, ADGRB2, ASTN2, H6PD, LURAP1L, CHAC2, SACK1G, RAET1G, PLEKHM3, LILRA6, PLAT, DRC8, YDJC, GOLGA3, NTRK3, CORO6, BEST3, ALPP, TSLP, TMEM91, CCDC110, BCKDHA, ALDH6A1, AMDHD2, CCDC137, CCDC146, ZNF470, SLURP1, BET1, CCDC86, ACSL6, DGKZ, MYLK2, CCDC40, PRR33, LEPR, DDIT3, THBD, RPUSD1, ZNF83, AIMP2, AP3B2, CFAP53, PGGHG, GADD45B, NDEL1, KIZ, NEXN, ACBD7, BCCIP, CREB3L4, HSPA6, SEPTIN5, PNRC1, WHRN, PDCD4, TEF, IFT20, PPP1R15A, IL1RAPL1, YPEL3, CHFR, CD209, PDGFRB, CPNE7, ADAMTSL4, MXI1, PMFBP1, KLHDC2, PRRC1, ADM2, PTTG1IP2, SENP8, PCDH18, TTC21A, CRACR2B, PNPT1, SIGLEC15, KMO, CBX7, CLMB, ZNF419, TRIB3, RAPGEF3, MAPRE1, IFI44, SLC27A1, TREX2, RPS6KA4, RIMBP3, PER3, DCAF10, WDR5B, ABCF2, IGF2, CYP26B1, TSPO2, CAPN12, LIPG, HSPA8, LILRB3, MPP4, NEDD8-MDP1, RGS4, IFITM1, CRPPA, PXYLP1, SLC4A5, TSNARE1, ESPNL, CACNA2D2, THOC6, KYAT1, BTBD8, DNAJC30, RRS1, GCKR, FAM222A, TMEM273, ABHD3, LGI4, TMEM225B, SFXN5, IQUB, ARTN, SNRNP25, MFSD1, METTL25B, MTHFR, CDNF, PCDHB2, ATP8B2, ZNF862, LYPD1, OSBPL2, NOTCH2NLC, USP2, PDSS1, ALPK1, SPATA7, PSG3, SRGN, HIF1A, MAGED1, SAFB2, WNK4, SPATA9, MED8, ZNF804A, RUSF1, COPA, KDM7A, GRK3, FLNB, BET1L, GDAP1, ADRM1, ZNF14, TLE6, VAMP4, ZNF829, MEFV, DOK3, GLUL, ANK3, FOLR1, ABCA3, HSPA1B, MEMO1, MT1X, LOC102724560, ARHGEF2, RRP9, SEZ6L2, RIMBP3B, IFITM10, SLC4A8, PRR19, HOXD1, SOX9, ALOX5, NT5DC3, ALDH16A1, STC1, FAAP20, PHLDA2, RASL11A, POLR1G, ERLEC1, FKRP, ARHGAP27, CHMP6, GOLT1B, HES1, SLC25A53, LSP1, DSEL, ZMAT3, YPEL2, RSPH14, NDUFAF8, RHEBL1, U2AF2, DRC12, NCOA5, MINDY2, HNRNPM, HHIPL2, CCDC102A, SLC31A1, LHPP, RALGPS2, CLEC2B, OPRL1, FBXW8, CLMN, F8, CRLF1, GPATCH4, OTUD1, SAMD13, PGM3, COG6, HDAC5, DUS3L, IMP3, IGFBP1, ZHX1, KRT7, SOCS2, SLC19A1, XXYLT1, PERM1, KIAA1328, CIP2A, SLC7A11, MAGEH1, KIF1A, SLC2A12, TTC34, XBP1, ATG16L2, PRR5-ARHGAP8, CCN3, LRRC75B, HBP1, KCNJ16, LGR6, CARD6, BCL6, MPHOSPH6, FXYD3, SACK1H, CAPS, STX11, SOX2, DNAJC2, UBD, TIMM13, CRYL1, CYP11A1, CKB, TMF1, CCAR1, VMAC, SPICE1, SCG5, ZXDA, AKR1B15, MRTO4, SEC24D, KLHL24, CDON, GMCL1, ADAMTS9, KIF27, CARF, SDR39U1, FRY, PBX4, UHRF1, SMIM12, LHB, DPP4, SYNGAP1, MEX3D, CEBPB, DUSP23, DPEP1, KCNE4, FAM167A, SLC25A13, DNAJC27, ESRRA, PDF, NUCLEOLIN, ZNF860, NOP16, COPG1, VPS33B, ITGB8, TNFSF4, C2orf68, IFT122, BHLHE41, CCNI2, STXBP5L, INAFM1, C7orf57, KLHDC1, RBFOX3, SEMA5B, BCLAF3, MARS2, DUS4L-BCAP29, TEX15, CADPS, FRS3, DORIP1, SNX18, NEURL1B, HSPE1, SEC14L4, TRAPPC9, HABP2, SEC11C, KCNE2, TINAGL1, ARRB2, DNAJC9, ALYREF, STN1, VAV3, C1orf122, CLEC2D, ULK1, FBXL20, OSBPL5, SETSIP, ATAD3C, TTLL1, PDE4DIP, TBC1D8B, S100A2, MIF, NUTM2G, TGM4, ZWINT, AKR1A1, HSPH1, EMC6, RIOX1, DNHD1, C9orf72, ARG2, ANKZF1, AREG, HEATR6, CCNE1, LRP1, DHFR, CCNA1, COL5A3, PAQR6, PLAG1, CARS1, SEMA7A, ZNF593, LSM4, CD68, CXCL1, ISG15, MBLAC1, ORAI3, NUDT16L1, CBS, RNASE4, PDZD7, NOP2, NBPF3, NDST2, PRSS53, DAB2, PLPP4, PDE1C, EGFLAM, PPP1R3B, DNAI7, MTMR11, B9D1, IFT140, NIP7, APBB3, SETMAR, H2BC9, ABAT, HCN2, CST7, FBXO16, BNIP3L, CYCS, DRC10, NTNG2, KLRC4-KLRK1, SLC45A1, ZNF70, LENG9, RAET1E, ZNF550, FAM184A, ALS2CL, ABCD2, FANK1, RPS15, SLCO2A1, DCLK1, PELI2, ALG1, SLC26A7, ITGA10, GAL3ST3, SOX13, HOOK1, GHRL, RRM2B, DNMT3B, N4BP2L1, DNER, RUMY4, ZDHHC11B, THBS1, NPC1, COL1A1, MMP1, PLCD1, TANC2, HMGN2, DCST2, PNO1, BCAR1, APLNR, RHOB, RABEP2, PTGFR, MCM10, SLC2A6, RPP40, ADAMTS3, NFKBIB, SERPIND1, RORB, DPYSL4, MAPK10, PIERCE1, CRYZL2P-SEC16B, NDUFAF4, ATF3, BCAM, RUMY2, DHX34, GRPR, GADD45A, FAM149A, TPGS1, EML2, ERFL, MYBBP1A, RASA4B, ASB9, UNC5CL, ADAM11, IPO4, DENND6B, ERN1, TEDC2, LRP11, AKR1C3, ATAD3B, RNF112, ROBO3, LLPH, ZKSCAN1, OVCA2, ZCWPW2, NDUFB10, TLL1, MARCKSL1, SLC5A9, ERO1B, NOXA1, ZBTB3, PHLDB3, RPP25, CEACAM19, IL20RB, FBXW10B, FAIM, ZNF484, ASIC1, KLHDC7B, ICAM5, RASA4, ZSCAN23, RRP36, ALDH3B1, JAM2, CHORDC1, KCNJ2, SLC43A1, GPR173, GLT8D1, BCAS3, PDCL3, CFAP157, SP140, PRMT6, CAPN5, RBL2, PLIN1, MIX23, PPM1J, ARPC5L, CAPN15, HOXA13, TP53I3, DACH1, SLC9A7, PINX1, GDF9, ULBP1, PRKCE, CCN5, SHH, DRICH1, CNTF, SVIP, PIM1, MRPS12, POFUT2, AKAP9, KLC4, PLPP5, FOXO1, GSTM1, KRT34, PAH, CDC25A, FAM90A1, THBS3, HSPA12B, KRT86, DHX37, DNAJA1, SLC17A5, HSPB1, PDE11A, CDH6, SH3TC2, SPATA32, SLC35E1, SDR42E1, GDPD1, RGS9, ZNF165, LRRC1, POP1, NECAB1, ASNS, TCP11L2, ERRFI1, LYAR, ZMAT1, AKR1B10, SEPSECS, NDUFAB1, PAK1IP1, FCHO1, HDAC9, DGKI, NR4A2, POLR3B, TOMM40, PDZK1IP1, RBM19, MCF2L, NR1D1, FLRT1, INHBE, ZNF333, MILR1, WDR31, DSCAML1, SH2B2, SAXO3, TRIQK, HRCT1, DOCK6, CCNE2, TESK2, GPA33, PSME3, DCTPP1, DLX4, PEX5L, FAM107A, STAT2, COX20, STRC, PPFIA4, MPDU1, SPTBN4, OLFML2B, B3GNT7, NATD1, IFRD2, KYNU, SLC47A2, SLC16A4, PIGW, CGN, PRRT2, HSF4, PRKN, LANCL2, ANKRA2, MAP4K1, SYCP2L, FHIT, HSPA14, DBP, NT5M, CTXN1, GLIPR1, ARFGEF3, CDK18, MINAR1, PLN, LIN7B, P2RX4, GRB7, PEAR1, BOLA3, EXOSC3, GFPT1, FAM111B, RALGDS, EGLN2, ANTKMT, MAGED4B, AKR1C1, LMO2, PLEKHH1, LRRN4, SYVN1, DEPP1, NIPAL3, MRPL20, NXNL2, RBM42, H2AX, TLR5, FAM227A, GIPC1, SMO, GABARAPL1, CRIPTO, ALDOC, UFL1, SEMA3E, VAMP2, ELL3, PRKAR1B, HOGA1, DHRS3, TTBK2, DKK1, GOLGA8O, RCN3, RUMY1, SLC25A22, EXOSC4, SPTBN5, DENND2A, APOD, RFX8, PSMD1, NICN1, ADAT3, JADE2, AOPEP, EDA2R, CEP15, TUBE1, ERVW-1, BBC3, TSC22D3, POP5, FBLN7, SOX15, ZNF554, MSR1, CTH, FAHD1, TONSL, GNAO1, DENND3, MSMO1, SENP7, PADI3, AMN1, NCLN, ADORA2A, RPRML, SDK1, GPNMB, PIERCE2, STARD4, DNM3, BRINP1, DNAH6, MYOZ3, DDT, EFNA3, C1orf216, PEG10, ZC3H6, PCK2, CEP70, GBP4, SOHLH2, SMIM14, ADM5, PHF7, KIAA0319, SULF1, ST3GAL3, DDIT4, OR2A42, THAP9, CLCN6, HSP90AA1, PCDH7, CFAP410, CYP2E1, NPHP1, HSPBP1, P3H4, PMM1, LYRM9, TBC1D3E, FXN, SPAG4, ZNF599, ZNF571, REXO5, SLX1A, MMRN2, SLC25A42, BORCS7, ZNF844, SRSF2, OSCP1, CXCL5, TCEA2, NINJ1, NDRG1, CC2D2A, LMBR1L, TRAPPC6A, PIPOX, TMEM158, JAK3, CAVIN3, GPRIN3, GFM1, ZNF773, PKMYT1, GEMIN5, LARP6, ZBTB16, DGKG, STARD5, ASAP3, KLF9, DSCC1, PPIL6, ABHD4, PTPRU, SLC27A4, CUL7, CCT2, IRF9, SNAPC1, WIPI1, CORO2A, CBLB, VWDE, SLC2A3, SF3B4, CLTB, KCNN4, FOXE1, GPT2, PTPRH, PIWIL2, TIMM8A, CGB7, TBC1D8

Column: Table4.xlsx-Sheet1-Gene
Genes (12): SERPINE1, CDKN1A, CCNG2, ADRA2A, GADD45B, SESN2, ADRA2B, BBC3, ATM, ZMAT3, ADRB2, GAPDH

Column: Table5.xlsx-Sheet1-gene_id; Table5.xlsx-Sheet1-gene_name
Genes (15): SESN2, TP53I3, GADD45A, CCNE1, CDKN1A, CCNE2, ZMAT3, CCNG2, BBC3, SERPINE1, ATM, THBS1, GADD45B, CYCS, RRM2B
